Paper: PMC3526356 (part 1 of 2)
Source: Rummagene, which extracts columns of genes from supplementary tables. Genes are given as human symbols even where the study used another organism, and not in the table's order.

Column: supp_jem.20121387_JEM_20121387_sm.pdf-6-miR-155
Caption: Supplemental Material
Genes (44): ACTR10, ACSM5, ACTR8, ABCA5, ACADSB, ADAMTS5, ABAT, ADAMTS4, AGTR1, AHRR, AGPAT5, ACRV1, ABCA9, ACTBL2, AFF4, AICDA, ACOT13, ACOT12, ADAMTSL3, ABCD2, ACSL5, ABHD6, AGTRAP, AGL, ADAMTS1, ACVR1C, ADAP2, ADRB1, ACBD3, ADH1B, AADACL3, ACVR2A, ACER3, ADAM20, ADD3, AASS, ABCC9, ADCY2, ACTA1, ACTR2, ABI2, ACYP1, ACTN2, ACTL7A

Column: supp_jem.20121387_JEM_20121387_sm.pdf-6-miR-361-5p
Caption: Supplemental Material
Genes (44): AEBP2, ACTC1, AHI1, ACAP2, AFF4, AGPS, AIDA, ABCA10, ADCYAP1, AK3, ACTG1, ACTR3B, AGL, AIG1, ACSM2A, ADHFE1, ADAMTS5, AGTR2, ADD3, ADNP, AIMP1, ADCY9, AKAP12, MAPDA, ABCA8, ABCA1, ACVR2A, AHCYL2, AK5, AKAP7, ACADSB, ADAM10, ADAM12, AICDA, ABHD3, ACAD8, ADCY2, ADORA1, ABCD2, ABL1, ALG9, ALKBH8, AKAP5, ABCB10

Column: supp_jem.20121387_JEM_20121387_sm.pdf-6-Common_in_miR-361-5p
Caption: Supplemental Material
Genes (36): BACH1, BDNF, ANKFY1, COL4A4, AKAP5, CSMD1, ARRDC2, CNOT7, ACADSB, CHD9, AIMP1, ARHGAP20, CLDN8, ADCY2, CDC40, CNGB3, AFF4, ATP6V1G1, BCORL1, AGL, CREG1, AICDA, CSRNP2, CCNYL1, ACVR2A, CMPK2, ARHGAP42, ANKRD12, CNTN3, CDS1, BCL2L15, CNOT6, ADD3, ABCD2, ADAMTS5, ARID2

Column: supp_jem.20121387_JEM_20121387_sm.pdf-6-only_in_miR-361-5p
Caption: Supplemental Material
Genes (44): ACAP2, ADORA1, AKAP7, ACTR3B, ANKRD46, CARF, AIG1, AK3, ANKRD16, ABCA10, ABL1, ACTG1, ANKRD34B, ABCA1, ANKLE2, AGPS, ANKRD49, AEBP2, ACAD8, ADNP, AKAP12, ADHFE1, ADCYAP1, ANAPC7, ANKRD33, ALKBH8, ADCY9, AHCYL2, AHI1, ACSM2A, ADAM10, AIDA, ANKRD17, AMIGO2, ALG9, AGTR2, ABHD3, MAPDA, ADAM12, ABCA8, AMFR, AK5, ACTC1, ABCB10

Column: supp_jem.20121387_JEM_20121387_sm.pdf-6-only_in_miR-155
Caption: Supplemental Material
Genes (44): AGTR1, ADAP2, ADAMTS4, ADAMTS1, ACRV1, ABCA9, ADAMTSL3, ACER3, ADAM20, AGPAT5, AHRR, AKAP10, ANO5, AASS, ABHD6, ACTR8, ABI2, ACOT13, AGTRAP, AMBN, ACTR10, ADH1B, ANKRD10, ANTXR1, AMELX, ACSM5, ACTL7A, ACBD3, ACTR2, ACYP1, ANAPC16, ACTA1, ACTBL2, ABCA5, ACOT12, ADRB1, ACSL5, AADACL3, ACTN2, ABCC9, ABAT, AKR7L, AMZ1, ACVR1C

Column: supp_jem.20121387_JEM_20121387_sm.pdf-7-AIMP1
Caption: Supplemental Material
Genes (48): ARID2, AP4E1, AMBN, ANXA2, ARHGAP5, APLF, ARL2BP, ARMC2, ARG1, ANKRD12, AKAP5, ARFIP1, ANKFY1, AP1B1, ANTXR2, AP1AR, ARPP19, ARL6IP5, AMELX, ANTXR1, ASPH, ARHGAP20, AMZ1, AKAP10, ANO5, ARRB2, BMAL1, ASB12, ARHGAP29, ANKRD10, ARL5B, ARPC3, ARHGAP31, AKR7L, APAF1, ARAP3, ARVCF, ARL4C, ANAPC16, ASF1A, ARFGAP3, ARHGAP42, ARRDC2, ARL5A, ARID4A, ARHGAP18, ASAP2, ARHGAP11A

Column: supp_jem.20121387_JEM_20121387_sm.pdf-7-ALS2CR8
Caption: Supplemental Material
Genes (48): APPBP2, ANO3, ATP6V1E2, ANAPC7, ARHGEF37, ANKS6, ARL13B, ARRB1, ANKRD12, ARHGEF9, ATP6V1E1, ANO1, ATP13A3, ARHGAP6, ARHGEF7, ATP1B4, ANKLE2, ARMCX5, ANKRD49, ANKRD46, ARHGAP20, ARRDC2, ARFGEF2, ARSB, ATAD2, ATPAF1, ATAD1, ARMC8, ANKRD16, ARPC5L, ATG14, ANKRD34B, APOLD1, APBB2, ARID2, ATP6V1G1, ANKRD17, ARRDC3, ARCN1, ANKFY1, ANKRD33, AOC3, ARHGAP42, AMIGO2, ATP6V0A2, AMFR, APH1B, ARGLU1

Column: supp_jem.20121387_JEM_20121387_sm.pdf-7-CTNND1
Caption: Supplemental Material
Genes (48): DRAM2, CYP2U1, GCSAM, DPP10, ELMOD1, ESRRG, GPR85, FZD3, CYP7B1, ERMP1, GALC, GRIP1, PABIR3, G3BP2, ELOVL6, GTF2H3, HBS1L, FGF7, EDEM3, GNA13, EPM2A, DCAF16, FYTTD1, ERCC6, ICA1L, GCFC2, DCK, GABRA1, F13A1, GATM, FAM133A, FMO5, HERC4, GATA3, IFT80, GCNT1, HOOK1, HCFC2, FBXO33, FAM76A, HAUS6, FAM135A, DENND1B, GUCY1B1, HDAC9, GLIPR1, DPY19L4, GPRIN3

Column: supp_jem.20121387_JEM_20121387_sm.pdf-7-ANKS6
Caption: Supplemental Material
Genes (48): BPGM, ATPAF1, BRCC3, BCAS1, ARRB1, BCDIN3D, ATXN7, ARPC5L, BMP3, BLMH, B3GALNT1, ATG14, ANO1, APPBP2, ARHGEF7, ARSB, B4GALT6, ARHGAP6, B9D1, ARL13B, ARRDC3, ARMCX5, BBX, ARMC8, ATP6V1E2, ANO3, AOC3, BEND2, ARHGEF37, APH1B, BNIP3L, APOLD1, BHMT, ARFGEF2, ATP6V1E1, ARHGEF9, ATP6V0A2, ARGLU1, ATAD2, BOLL, ATP13A3, ATAD1, APBB2, BMPR2, BEND6, AWAT2, ATP1B4, ARCN1

Column: supp_jem.20121387_JEM_20121387_sm.pdf-7-ANTXR2
Caption: Supplemental Material
Genes (48): ASPH, ATP6V1D, ARPC3, ARVCF, ATF7IP2, ATG3, AP4E1, ARPP19, ATP2B1, ARFGAP3, ASAP2, AUH, ASTN1, ARRB2, ATRNL1, ARL5B, AZIN1, ASF1A, ATP11B, B3GNT5, ATP2B3, ARL5A, APLF, ARFIP1, BMAL1, ANXA2, ARL2BP, ARHGAP18, APAF1, ARHGAP29, ASB12, ARAP3, ARL4C, ATF3, ARHGAP31, ARHGAP5, ARHGAP11A, AP1AR, BAAT, DPH6, ARID4A, AP1B1, ASTN2, ATP10D, ARMC2, ARG1, ARL6IP5, ATAD2B

Column: supp_jem.20121387_JEM_20121387_sm.pdf-8-ASTN1
Caption: Supplemental Material
Genes (42): ATP2B1, BAG5, BET1, BACE1, BCORL1, BRD1, BTNL3, ASTN2, AUH, BBS10, ATF3, BAAT, ATP10D, ATP6V1D, ATP11B, BRWD3, BTN2A2, BHMT2, BEST2, BCL2L15, B3GNT5, BAIAP2L1, BDNF, ATRNL1, BOC, ATF7IP2, BAG1, DPH6, BTN3A1, BSDC1, BTBD1, AZIN1, ATP6V1G1, BTBD3, BIN2, BACH1, ATAD2B, ATP2B3, BTBD7, BIRC3, BCL10, ATG3

Column: supp_jem.20121387_JEM_20121387_sm.pdf-8-ATXN7
Caption: Supplemental Material
Genes (26): BHMT, BTG1, BMPR2, BTLA, B9D1, BCORL1, BCDIN3D, BMP3, BTF3, BDNF, BCAS1, BEND6, B3GALNT1, BSPH1, BLMH, BEND2, BACH1, BRIP1, BPGM, BNIP3L, BCL2L15, B4GALT6, AWAT2, BBX, BOLL, BRCC3

Column: supp_jem.20121387_JEM_20121387_sm.pdf-8-IKBIP
Caption: Supplemental Material
Genes (47): LRRC8C, KBTBD11, PCDH18, KLHL8, PCDH9, LRRC49, LPAR1, MORC3, KPNA1, LNX2, KLHL28, OXR1, LRP1B, OTUD1, POGLUT3, MAP9, SLC25A53, LTN1, MFAP3, MRS2, LGSN, IL1RAP, LCA5, OGN, MMP16, MRPL19, LCOR, NAALADL2, KCNJ3, LNPK, MMD, MMS22L, KIF14, MEX3C, NDFIP1, OSBPL11, KCNA1, MED13L, AP5M1, MBNL2, NHLRC2, MALL, LYSMD3, KLHL42, LMX1A, LURAP1L, NUFIP1

Column: supp_jem.20121387_JEM_20121387_sm.pdf-9-PCGF5
Caption: Supplemental Material
Genes (48): PODXL, RTKN2, RPRD2, PLCB1, QKI, PTCHD4, RAC1, RAD21, SEC63, SDCBP, PDE3A, RAB3GAP1, PLEKHB2, RRAGB, PIK3R1, SEC61A2, PLEKHA5, PHF20L1, RTN3, PLS1, PTPRG, RNF135, PDK4, PTPN22, RSPO2, PRTG, SHOX, SLC22A10, PRKCB, PUS10, PHF14, PEG10, POTEC, RAP1GDS1, PPTC7, PERP, SLC1A3, JADE1, RHBDL2, RCN2, PDE11A, RAB11FIP2, PRP4K, RCHY1, PKIA, RND3, SAP30L, RGL1

Column: supp_jem.20121387_JEM_20121387_sm.pdf-9-C9ORF125
Caption: Supplemental Material
Genes (46): CC2D2B, CCDC59, CD177, CCDC91, CELF6, CCDC121, CAV2, CCR6, CARD8, CCDC120, CACNG1, CCNDBP1, CDK19, CALCOCO2, CCNG1, CCT4, CAT, CAB39L, CCDC68, CCDC152, CCDC90B, CALCRL, CABLES1, CASP7, CACNB4, CALM3, CCDC6, CCNY, CACNA1E, CDC123, CEACAM1, CAMK2D, CALD1, CEACAM5, CCNB3, CBLN1, CDC42, CDK17, CALCOCO1, CDC14A, CDHR3, CAPN6, CCDC30, CASP10, MIX23, CDC27

Column: supp_jem.20121387_JEM_20121387_sm.pdf-9-C2ORF63
Caption: Supplemental Material
Genes (26): CADM2, CARD11, CAMTA1, CCDC82, CCNJL, EFCC1, CAB39, CARD10, CASP9, CARD6, CALU, CA13, CATSPER2, CFAP65, CARS2, CBR4, CA8, CEP83, CBFB, CCDC39, CA6, CCDC89, CASP6, DEUP1, CARHSP1, CCDC126

Column: supp_jem.20121387_JEM_20121387_sm.pdf-10-C9ORF5
Caption: Supplemental Material
Genes (45): CDC42EP4, CDK14, CCDC126, CD109, CD47, CADM2, CDH6, CAMTA1, CD38, CCDC82, CCDC39, CD24, CCNYL1, CEP83, CDC73, DEUP1, CD58, CARD10, CDC37, CCT2, EFCC1, CDC40, CBFB, CATSPER2, CFAP65, CARHSP1, CARD11, CCDC89, CDC25A, CARS2, CAB39, CASP9, CCR9, CA13, CALU, CA6, CDC6, CCPG1, CCNJL, CA8, CBR4, CARD6, CD33, CCNT2, CASP6

Column: supp_jem.20121387_JEM_20121387_sm.pdf-10-CBLN1
Caption: Supplemental Material
Genes (47): CCT4, CELF6, CHFR, CFHR3, CDS1, MIX23, CDC27, CCDC90B, CCR6, CCNY, CCDC68, CHMP5, CCDC152, CCNDBP1, CDC14A, CCDC120, CDHR3, CLCN6, CCDC91, CEP19, CDC42, CDC40, CEACAM5, CHD9, CCNG1, CERS3, CHCHD3, CD177, CEP85L, CHORDC1, CKS1B, CEP76, CC2D2B, CISH, CHST11, CDK17, CFHR4, CCDC121, CDK19, CCDC59, CFL2, CCNB3, CCNYL1, CDC123, CEACAM1, CCDC6, CCDC30

Column: supp_jem.20121387_JEM_20121387_sm.pdf-10-SNX1
Caption: Supplemental Material
Genes (48): SYT10, TMEM33, ZNF160, USP8, ZMYM4, TWSG1, ZNF148, SPIN3, TPRG1, SPAST, SPRED1, VIPR1, UBE2G1, ZBTB8B, USP30, ZBTB18, SORCS1, ZMYM2, UGT3A1, STARD5, TFAP2B, SP1, ZNF12, TAF5L, VTI1A, ZNF248, USP9X, ZDHHC15, UBQLN1, VEZF1, TRIP13, TET2, WDR72, XAF1, TYW3, TNPO1, SPIN2A, TERF1, ZMAT4, ZDHHC2, TRIM23, SOCS6, SPIN2B, TMEM144, VCPIP1, UPRT, TNFAIP8, SOX11

Column: supp_jem.20121387_JEM_20121387_sm.pdf-10-CEP19
Caption: Supplemental Material
Genes (48): COQ2, CRBN, CHORDC1, CORIN, CLN5, CFHR3, CSAD, COX7A2, CFHR4, CR1, CNOT8, CLPX, CRY1, CHMP5, CPOX, CLDN22, COCH, CHFR, CPSF2, CLEC4E, CPT1A, CEP76, CNGA1, CRISPLD1, COX15, CREBBP, CKS1B, CMTM4, CPSF7, CS, CNPY1, CRK, CEP85L, CLU, CLIC2, COL14A1, CERS3, CNOT6L, CLEC1A, COMMD8, CHST11, CLCN6, CHCHD3, COL11A1, CORO1C, CISH, CFL2, CLEC2D

Column: supp_jem.20121387_JEM_20121387_sm.pdf-10-CCNT2
Caption: Supplemental Material
Genes (48): CHD7, CHD8, CNEP1R1, IFT38, CD33, CCT2, CCPG1, CELF2, CLIC6, CHRNG, CEP41, CHIT1, CCR9, CDC25A, CHCHD7, CEP63, CHURC1, CEBPB, CDKL2, CDK14, CLCN4, CLCN5, CDX1, CDKN1B, CLDN11, CDC6, CEP350, CELF4, CD47, CKAP5, CD24, CDH6, CHRNA6, CEP68, CIAPIN1, CHRDL1, CD109, CDC37, CEP57L1, CD58, CNIH1, CDC42EP4, CLINT1, CD38, CLDN1, CDC73, CDO1, CHAF1A

Column: supp_jem.20121387_JEM_20121387_sm.pdf-11-CDKL2
Caption: Supplemental Material
Genes (48): CLIC6, CDO1, CEBPB, CHIT1, CNTN4, CHCHD7, CNNM1, CNTLN, CEP68, CKAP5, COL19A1, CHRDL1, CLINT1, IFT38, CLDN8, CELF2, CNEP1R1, COL4A1, CNST, CEP41, CEP57L1, CNTN3, CEP350, CIAPIN1, COL4A4, CHURC1, COL21A1, CEP63, CLDN11, CHD8, CLDN1, CELF4, CMPK2, CNOT7, CHRNG, CHD7, CHD9, CNIH1, CLCN4, CLCN5, CHRNA6, CNGB3, CNOT6, CDS1, CDKN1B, COMMD4, CDX1, CHAF1A

Column: supp_jem.20121387_JEM_20121387_sm.pdf-11-CLDN22
Caption: Supplemental Material
Genes (48): CORIN, CTNND2, CNGB3, CREBBP, CRBN, CSNK1G1, COMMD8, CLEC2D, CPOX, CREG1, CLEC4E, CNOT6L, CSMD1, CSTA, CNPY1, CRY1, COCH, CLPX, CLN5, CNOT6, COX15, CPT1A, CS, CMTM4, CORO1C, CNOT7, CLEC1A, CLU, CTNND1, CLIC2, CNTN3, COL4A4, CR1, COL14A1, CSRNP2, CMPK2, CLDN8, CPSF2, COX7A2, COQ2, CNGA1, CRK, CNOT8, CSTF1, CPSF7, CRISPLD1, COL11A1, CSAD

Column: supp_jem.20121387_JEM_20121387_sm.pdf-11-ZNF323
Caption: Supplemental Material
Genes (48): ZNF451, DCBLD2, DNAJB2, DHX33, ZNF470, DAPK1, DLG2, EXO5, DHX57, DDX17, ZNF507, DMD, DOCK8, DIO1, DHRSX, DIO2, DNAJB14, DDX20, DNM1L, DGKE, ZNF396, DDX3X, DPF3, DCTN6, DLD, ZXDB, ZNF528, ZNF492, DNAJC21, CYP51A1, DDX5, DCAF5, DDX21, DIP2B, CYP3A7, DEXI, CYYR1, ZNF665, DENND1A, DAPP1, ZNF860, DDX46, DCDC2, DOK6, DHTKD1, ZNF577, ZNF562, DCAF4L1

Column: supp_jem.20121387_JEM_20121387_sm.pdf-11-CSNK1G1
Caption: Supplemental Material
Genes (47): CYB561D1, DCUN1D4, CSTA, CSNK1G2, CREB5, CUX1, CSF2RB, CRLS1, CTHRC1, CCN1, CXADR, CRNKL1, CREM, CTTNBP2NL, CTNND2, CPEB4, CYP2C9, CUL5, DCAF8L1, CTDSPL, CSF1R, CYB5D1, CTSE, CSMD3, CXCL6, CTPS2, DCLRE1A, DCDC1, CSNK1A1, CSTF1, CYP4F11, DBX2, DBF4, CTLA4, DACH1, CTSO, DCAF17, DCAF7, CREB3L2, CRLF3, CPLX4, DCUN1D2, CTCFL, CYBB, CX3CR1, CSRP2, CYFIP2

Column: supp_jem.20121387_JEM_20121387_sm.pdf-11-CNNM1
Caption: Supplemental Material
Genes (11): CNTN4, COMMD6, COL4A1, COMMD4, COX11, COL21A1, CPA3, COPS3, COL19A1, CNTLN, CNST

Column: supp_jem.20121387_JEM_20121387_sm.pdf-12-COMMD6
Caption: Supplemental Material
Genes (47): CSF1R, CTCFL, DCLRE1A, CYFIP2, DCDC1, CPA3, CSRNP2, DCAF8L1, CSNK1A1, CPEB4, CUX1, CSF2RB, CREM, CSMD3, CREG1, DCAF7, CTHRC1, CCN1, CSMD1, CSNK1G2, CREB3L2, CPLX4, DCK, DCUN1D4, CTLA4, CRLF3, CRLS1, DBF4, CTSE, DACH1, CTDSPL, CYP2C9, CTNND1, DCUN1D2, CYP4F11, CYP2U1, CYB561D1, CREB5, CRNKL1, CTTNBP2NL, COPS3, DCAF16, COX11, CYP7B1, DCAF17, CSRP2, DBX2

Column: supp_jem.20121387_JEM_20121387_sm.pdf-12-CTPS2
Caption: Supplemental Material
Genes (48): DLG2, CXCL6, DHX33, DDX17, CUL5, CYP7B1, DHTKD1, DCK, CYP2U1, DLD, DIP2B, DIO2, DDX3X, DAPK1, DDX20, DHRSX, DNAJB2, DCAF5, CYP3A7, EXO5, DNAJC21, DDX5, DEXI, CYYR1, CYBB, DMD, DNAJB14, DHX57, DCTN6, DGKE, CYB5D1, DCAF4L1, DOCK8, DAPP1, DCDC2, DDX46, DNM1L, DCAF16, CX3CR1, CXADR, CYP51A1, DIO1, CTSO, DENND1B, DCBLD2, DENND1A, DDX21, DOK6

Column: supp_jem.20121387_JEM_20121387_sm.pdf-13-DPYSL5
Caption: Supplemental Material
Genes (48): ELOVL7, ELF5, EP400, EFHC2, EPB41, EDIL3, DSC2, EIF2AK2, EFHC1, EIF1AY, DUSP19, EML6, DR1, ERC2, DYNC1LI2, EDNRB, ETAA1, DUSP6, DTHD1, EMB, DSC1, EIF4E, EPHA7, ERMN, MICU3, ERBB4, DTWD1, EBF1, EIF1AX, DUSP11, EHF, EEF1E1, EIF5B, EPS8L3, EIF2AK1, ELK4, EMCN, ELL3, ENDOD1, EPHB1, DUSP3, ERGIC2, DSEL, ERLEC1, ENKUR, EIF3A, ENPP4, ERG

Column: supp_jem.20121387_JEM_20121387_sm.pdf-13-DDAH1
Caption: Supplemental Material
Genes (47): E2F2, DMRT2, DNAJB1, DOCK1, DOK2, DNAJC18, E2F7, DDX43, DUSP14, DNAJB7, DYRK3, DET1, DDO, DEPTOR, DSN1, DHX40, MUCL3, EDARADD, EGFR, DPPA3, DDX3Y, DNAL1, DRP2, ECSCR, DIP2A, DPY19L2, DMTF1, DISC1, DPH3, ECT2L, DSG2, EDEM1, DYNC1I1, DYRK2, DEK, DIXDC1, DDX60L, DTNA, DOCK9, EBPL, DNAJC19, DIS3L, DPY19L1, E2F3, EEPD1, DRD1, CLXN

Column: supp_jem.20121387_JEM_20121387_sm.pdf-14-DDAH1
Caption: Supplemental Material
Genes (47): DIS3L, DPY19L2, DNAJC19, DSG2, DNAL1, DMRT2, DMTF1, MUCL3, DPPA3, DOCK1, DIP2A, DNAJB7, DOCK9, EBPL, DPP10, DNAJB1, DIXDC1, ECT2L, DRAM2, DDX3Y, DHX40, DEK, DDX43, ECSCR, DSN1, DDO, E2F7, E2F2, DET1, DTNA, DNAJC18, DYRK2, DYRK3, DISC1, DRP2, DRD1, EDARADD, DPH3, DEPTOR, DUSP14, DDX60L, DYNC1I1, DPY19L1, DOK2, DPY19L4, DENND1B, E2F3

Column: supp_jem.20121387_JEM_20121387_sm.pdf-14-DPF3
Caption: Supplemental Material
Genes (48): EIF1AX, DUSP11, ENPP4, DYNC1LI2, EIF5B, ELK4, DPP10, DSC1, DRAM2, EMB, EMCN, EPHB1, ENDOD1, ENKUR, DUSP6, MICU3, DSC2, EDEM3, EML6, EBF1, EFHC2, DPYSL5, ELL3, DR1, EPB41, EHF, ELF5, EIF2AK1, DUSP19, EIF2AK2, EP400, ELMOD1, EIF3A, EIF4E, DTWD1, DSEL, ELOVL6, EFHC1, DPY19L4, DTHD1, EDNRB, ELOVL7, EIF1AY, EEF1E1, EDIL3, EPM2A, EPHA7, DUSP3

Column: supp_jem.20121387_JEM_20121387_sm.pdf-15-EXD1
Caption: Supplemental Material
Genes (47): FBXO28, FNBP1L, FABP4, FANCC, EEIG2, FOXA1, FHL3, FAM180A, FBXL2, FAM13C, FKBP15, FGF5, MINDY2, FLT1, FKTN, FGF1, FAM161A, F2R, FLRT2, FRA10AC1, CALHM4, FBXL3, CIAO2A, COX20, FOXM1, FBXO9, FERMT2, FOLR1, FKBP14, TENT5A, SIRAL2, EXOC6, FAM120C, FKBP4, FAS, MINDY3, FADD, NXPE3, FAM204A, FOXN2, FKBP9, FAM162B, RETREG3, SPATA31D4, FANCM, FADS2, EYS

Column: supp_jem.20121387_JEM_20121387_sm.pdf-15-EGLN1
Caption: Supplemental Material
Genes (47): EPHA5, CCSER2, EZH1, ELL2, ELOVL4, EN2, EPYC, FAM177A1, EML5, EYA1, FAM199X, ENPP1, ERI1, EYA2, ELF1, ERP44, ENTPD4, ETNK2, VCF1, ALKAL1, TVP23B, EID2, F2RL2, ETS1, ELK3, ELAVL2, ENTHD1, ESYT2, EXOSC2, AGO4, ELOVL2, ESYT3, ENTPD7, EIF4E3, ESRP2, EIF5A2, ENTPD3, SELENOI, FAM149B1, F3, FAM133B, ESCO1, FHIP2A, FAM117B, OTULINL, EPCAM, EYA4

Column: supp_jem.20121387_JEM_20121387_sm.pdf-16-EDEM1
Caption: Supplemental Material
Genes (48): ESYT3, EPCAM, EID2, ELF1, ELOVL6, EDEM3, ELMOD1, EGFR, F2RL2, EPHA5, ENTPD4, CLXN, ESRP2, EYA4, ELL2, EPM2A, ETS1, ERCC6, EXOSC2, EYA1, ENTHD1, ELK3, ELOVL4, EIF5A2, EYA2, F13A1, EN2, ENPP1, F3, ERI1, EIF4E3, ELOVL2, ELAVL2, ETNK2, SELENOI, ERP44, ENTPD3, ENTPD7, EZH1, EML5, AGO4, EPYC, ERMP1, ESYT2, ESCO1, EGLN1, ESRRG, EEPD1

Column: supp_jem.20121387_JEM_20121387_sm.pdf-16-EPS8L3
Caption: Supplemental Material
Genes (47): ERMN, ERBB4, F13A1, FAM162B, ERG, FAM135A, ESRRG, FAS, CALHM4, FAM120C, FAM180A, ERC2, PABIR3, CIAO2A, FAM204A, FAM13C, EXOC6, NXPE3, MINDY2, FADS2, ERLEC1, ETAA1, FABP4, SPATA31D4, ERGIC2, COX20, ERCC6, RETREG3, EXD1, FBXL2, FANCM, FBXL3, TENT5A, FBXO28, MINDY3, FAM133A, EEIG2, SIRAL2, FANCC, FADD, FAM76A, ERMP1, EYS, FAM161A, FBXO9, F2R, FBXO33

Column: supp_jem.20121387_JEM_20121387_sm.pdf-17-FRMD4A
Caption: Supplemental Material
Genes (48): GLRX, FUT5, GIMAP6, GPM6A, FUNDC2, GMFB, GM2A, GNAI3, GEN1, GRHPR, G6PC2, GOT1, FRMD8, GBE1, G6PC1, FSD1L, GPHN, GGA2, FUT8, GAPT, GHR, GNL3L, GNPTG, GABPA, GPR155, GPR137B, GJA3, GPC4, GPX8, GEM, GLRB, GDAP2, GNB4, GNB5, GAN, GPR180, GDF11, FUCA1, FYCO1, GPLD1, GIN1, GCOM1, GRAMD1C, GPR75, FRYL, GOLGA4, GLI1, GIGYF2

Column: supp_jem.20121387_JEM_20121387_sm.pdf-17-FAM210B
Caption: Supplemental Material
Genes (47): FGF14, FRZB, FAM3C, GALNT13, FANCD2, FMN1, FBXO48, FOXO3, FOXE1, FGL2, GABARAPL1, FOS, FMNL2, FGD4, GDF6, FGF9, GFPT1, DIPK1A, FBLN1, FXR1, GABRP, FSTL5, FRS2, GEMIN4, FMR1NB, FBXL17, FCAMR, FAR1, FAM91A1, FEZ2, FGD5, GADL1, GABRR1, FTH1, SINHCAF, GATAD2B, FBXO11, G2E3, FEM1C, GFI1, FANCF, GBA2, FBXO22, FBXO30, FREM2, FMO2, GALT

Column: supp_jem.20121387_JEM_20121387_sm.pdf-18-FAM104A
Caption: Supplemental Material
Genes (47): FHIP2A, FMO5, FEZ2, FEM1C, FGD4, FOXO3, DIPK1A, FAM133B, FAM133A, FBXO48, FBXL17, ALKAL1, FMO2, FBXO11, FBXO33, FAM199X, TVP23B, FAM3C, PABIR3, FGD5, FGF9, FAM135A, FMR1NB, FAR1, FBXO30, FAM149B1, SINHCAF, FAM117B, FGF14, FCAMR, FAM76A, FGL2, FREM2, FGF7, FOS, FBXO22, FMNL2, FANCD2, FMN1, FOXE1, CCSER2, FBLN1, MIMS2, FAM91A1, FANCF, FAM177A1, OTULINL

Column: supp_jem.20121387_JEM_20121387_sm.pdf-18-FERMT2
Caption: Supplemental Material
Genes (48): FZD3, FOXM1, FRMD4A, GATM, G6PC1, G6PC2, FRMD8, FYCO1, FHL3, FLT1, FOXA1, FRA10AC1, FUT8, GABRA1, GEM, GABPA, FGF5, GATA3, FUT5, FGF1, GDAP2, GCFC2, FKTN, FKBP4, GAN, GALC, FMO5, FLRT2, GBE1, FYTTD1, FUNDC2, FRYL, GCSAM, GDF11, FKBP9, FGF7, FOXN2, GAPT, GEN1, FKBP15, FOLR1, GCOM1, FSD1L, G3BP2, FNBP1L, GCNT1, FUCA1, FKBP14

Column: supp_jem.20121387_JEM_20121387_sm.pdf-19-GRID1
Caption: Supplemental Material
Genes (48): HACE1, GSTA2, HSP90AA1, HPGDS, HNRNPA2B1, IGSF3, GYPE, HECTD2, HEMK1, HASPIN, HTR2A, HNRNPC, GSTK1, GSG1, HMGN4, HOMER1, LMNTD1, GSTA1, HNF4G, GSTO1, HSD17B13, HMGB2, IL12B, HLA-DQA1, IGF2BP3, HMGCLL1, HIBADH, GRM5, HAP1, HNMT, IFNA1, HS2ST1, HSF5, HSF2, GSR, HMMR, HMGA2, IER5, GRM1, HTR2C, IFNGR2, IL10, HFE, HARS2, GSTM3, GTPBP10, GTF2E1, HBD

Column: supp_jem.20121387_JEM_20121387_sm.pdf-19-GJA5
Caption: Supplemental Material
Genes (48): COLGALT1, GLDN, GLIS3, HAL, HOXA3, GSK3B, HMGCR, GPSM2, GLRA3, GRIN3A, GPR65, GOLT1B, HNRNPU, SLC52A2, HMGB3, HECW1, GMNN, HCN3, GYPA, GPM6B, HORMAD2, GOLGA3, HIVEP2, HAUS3, HIF1A, GPR137C, GSTCD, HNRNPA3, GYG1, HDX, HPSE2, HMGCS1, GOLPH3L, HECA, HAS3, HK1, GLCCI1, GPR174, H3-3A, HIPK1, GMNC, HARBI1, HLTF, GRSF1, GPD1L, GNAS, ADGRG6, HBP1

Column: supp_jem.20121387_JEM_20121387_sm.pdf-20-FRS2
Caption: Supplemental Material
Genes (47): GALNT13, GFPT1, GLIPR1, GEMIN4, GMNN, GATA3, GABRR1, GABRP, GPR174, GCNT1, GLDN, GJA5, GOLPH3L, GDF6, GPM6B, GOLGA3, FYTTD1, GABRA1, GABARAPL1, GLIS3, GCSAM, GALT, FRZB, GCFC2, GADL1, GALC, FTH1, COLGALT1, G3BP2, GATAD2B, GPR137C, GMNC, SLC52A2, GLRA3, GBA2, GNA13, GNAS, GFI1, FXR1, GPD1L, GATM, GOLT1B, GLCCI1, FSTL5, G2E3, ADGRG6, FZD3

Column: supp_jem.20121387_JEM_20121387_sm.pdf-20-GGA2
Caption: Supplemental Material
Genes (48): GNL3L, GNAI3, GPM6A, GPR155, GIMAP6, GMFB, GSTM3, GLRB, GSTO1, GSTA2, GTF2H3, GPX8, GPHN, GIN1, GJA3, GPRIN3, HASPIN, GSR, GUCY1B1, GNA13, GRID1, GPR180, GRAMD1C, GRHPR, GOT1, GPR137B, GRM1, GM2A, GPC4, GRIP1, GPR75, GNPTG, GLIPR1, GSTK1, GNB4, GLI1, GIGYF2, GLRX, GOLGA4, GSTA1, GPLD1, GTPBP10, GSG1, GRM5, GHR, GTF2E1, GNB5, GPR85

Column: supp_jem.20121387_JEM_20121387_sm.pdf-21-IL13RA1
Caption: Supplemental Material
Genes (48): KHDRBS2, IRS1, CCDC191, KDELR2, KLHL15, KANK2, KAT7, MAP10, KIF5C, CRACD, ANOS1, INA, INTS8, IL33, KCTD15, MSANTD4, KCNA5, BICRAL, IQCH, CRPPA, KCMF1, INSR, JAKMIP2, KLF17, IL24, MINAR1, IRAK3, KDM3B, KDM1B, KLHDC10, KIAA0408, IL22RA1, ITGAV, KIF5A, KCNJ10, KLHL18, ITPR2, KLF11, KLF9, ITGB5, IMPG1, KCTD6, IMPA1, IPO7, JKAMP, KAT2B, CIP2A, IQGAP1

Column: supp_jem.20121387_JEM_20121387_sm.pdf-21-HRNR
Caption: Supplemental Material
Genes (48): INPP5D, INTS6, PATJ, ITK, IL17RB, HSD17B12, IL13, INPP5F, JAK2, IL23R, JARID2, INSIG2, IRF2BP2, IL18R1, INPP5A, IGDCC4, INPP4A, KCNA3, IKBKE, HS6ST2, IL36G, IRS2, HSPB7, ICOSLG, KCNA6, KCNIP4, HSDL1, KCNJ1, HTRA4, ITGB3BP, IPCEF1, IGF1, IL7, IFT57, IGF2, JCHAIN, IRF8, IAPP, IL22RA2, KDM7A, BPNT2, KALRN, IGSF11, IFNLR1, KCNK13, KCNN3, KAT6A, KBTBD2

Column: supp_jem.20121387_JEM_20121387_sm.pdf-22-GPR65
Caption: Supplemental Material
Genes (48): HARBI1, H3-3A, HCFC2, HECA, HAUS3, GPR85, HDX, HOOK1, HBS1L, GSK3B, HAS3, HMGCR, IAPP, HCN3, HECW1, HK1, HIF1A, HERC4, HAL, GYG1, GRSF1, HTRA4, HNRNPA3, GPRIN3, HNRNPU, HOXA3, GRIP1, HPSE2, GYPA, HSD17B12, HRNR, GPSM2, HORMAD2, GSTCD, HBP1, HLTF, GUCY1B1, HSDL1, HSPB7, GRIN3A, HDAC9, HIVEP2, HIPK1, GTF2H3, HMGCS1, HAUS6, HS6ST2, HMGB3

Column: supp_jem.20121387_JEM_20121387_sm.pdf-22-GYPE
Caption: Supplemental Material
Genes (48): HMGA2, HERC4, HECTD2, HBD, HSD17B13, HMGB2, HSF5, HCFC2, HNRNPA2B1, IGSF3, LMNTD1, HS2ST1, IKBIP, IL13RA1, IGF2BP3, HOOK1, HNMT, HDAC9, HAP1, HNRNPC, HAUS6, HOMER1, HBS1L, HFE, IL1RAP, IFT80, HTR2A, IER5, HMMR, HMGN4, IFNA1, IL24, HLA-DQA1, HEMK1, IFNGR2, HSP90AA1, IL10, HACE1, HTR2C, HSF2, IL12B, HIBADH, HARS2, HPGDS, HMGCLL1, HNF4G, IL22RA1, ICA1L

Column: supp_jem.20121387_JEM_20121387_sm.pdf-23-KLHL7
Caption: Supplemental Material
Genes (48): KRT80, MAGOHB, LETMD1, MAGEB16, MACROD2, LIN7A, LYPD6, KLRC2, LDB2, LMBR1, LIN54, LPCAT1, LEMD3, LARP1B, LUC7L3, LARP4, KRT32, LIMD2, KPNB1, KRR1, KRTAP1-5, LPXN, MAML3, LY75, LAMC1, LRRTM1, LILRB4, LUC7L, MAN1A2, LAD1, LOX, KRIT1, KRT82, LACTB, LPL, LACC1, MAGI1, LIX1, KLRG1, LONP2, LMOD3, LIPA, LGR4, LATS2, MAEL, KPNA3, AFG1L, LARP4B

Column: supp_jem.20121387_JEM_20121387_sm.pdf-23-KCTD14
Caption: Supplemental Material
Genes (47): LDLRAD2, KDM5B, USF3, LIFR, RELCH, MARF1, DELE1, KCTD9, LAT2, KANSL1, KRT222, L3MBTL1, KLHDC1, KLHL24, KRAS, KRT6C, KLHL4, KSR1, CNMD, KIAA0825, KRT6A, KLHL5, FAM234B, KIAA1210, KDM3A, KIF4B, JCAD, PALD1, KDM2A, KDM5A, LHX9, L2HGDH, KCTD3, LDLRAP1, KIF20B, SHTN1, KIF1B, CEP295, KRCC1, LCORL, KCTD5, LAMP2, KLHL32, KIF3A, KLRC3, KPNA4, KDSR

Column: supp_jem.20121387_JEM_20121387_sm.pdf-24-ICA1L
Caption: Supplemental Material
Genes (48): IRF2BP2, ITGB3BP, ICOSLG, IKBIP, JCHAIN, INPP4A, IL18R1, KCNA3, IRS2, JARID2, IL7, PATJ, IL13, KCNA1, KCNIP4, IGF2, IRF8, IGF1, INTS6, IL1RAP, KCNJ1, KAT6A, IL23R, INPP5D, BPNT2, JAK2, KCNK13, KCNN3, KCNA6, IGDCC4, ITK, IL22RA2, KBTBD2, INSIG2, IL17RB, INPP5F, IFT57, IKBKE, IGSF11, INPP5A, KALRN, IFT80, IFNLR1, IL36G, KCNJ3, KBTBD11, KDM7A, IPCEF1

Column: supp_jem.20121387_JEM_20121387_sm.pdf-24-IL33
Caption: Supplemental Material
Genes (48): KIF14, KLF17, POGLUT3, ITPR2, KIF5C, IQGAP1, KIF5A, KDM1B, CIP2A, IMPA1, KCNA5, KLF9, KDELR2, KCTD15, ITGB5, KAT7, MINAR1, MAP10, KCNJ3, INA, JKAMP, KCNJ10, INTS8, ANOS1, INSR, IQCH, KHDRBS2, IRAK3, IPO7, CRACD, CCDC191, KANK2, KLF11, IRS1, KCTD6, KDM3B, KIAA0408, KCNA1, MSANTD4, KCMF1, BICRAL, IMPG1, KBTBD11, ITGAV, LNPK, CRPPA, KAT2B, JAKMIP2

Column: supp_jem.20121387_JEM_20121387_sm.pdf-25-MAP1B
Caption: Supplemental Material
Genes (48): MB21D2, MCPH1, MTCH1, MOB1B, MTFR1, MRPL17, MIF4GD, MLF1, MTMR7, MRFAP1L1, MRTFB, MFAP5, MCC, MTX3, MKX, MEAF6, MDM4, MAP2, MECP2, MRRF, KGD4, MPPED2, MEOX2, MET, MNS1, MLLT6, MRPS30, ME2, MTAP, MLH1, MTX2, MERTK, MTRR, MTMR4, MME, MCHR2, MCL1, MMP21, MCOLN3, MRPL57, MTMR9, MECOM, MTMR10, MTUS2, MSL1, METTL14, MCM9, MTUS1

Column: supp_jem.20121387_JEM_20121387_sm.pdf-25-LIG4
Caption: Supplemental Material
Genes (48): MBD2, LRRC59, LPP, MAP4K3, MAGED2, MCFD2, MAN2B2, LSM14A, MED12L, LIPG, LPIN1, LRRC70, MAL2, MBNL3, LRP12, LPCAT2, MARCHF6, LRRC27, LRAT, MEF2A, MCTP2, LIN9, LIN28B, MAK, LRRC8B, LRIT3, LUZP2, LRRFIP1, LRCH2, MCM8, MAP3K14, ADGRL3, LPAR6, LIN7C, MANEA, MAP3K10, MACC1, LZTFL1, LRRTM2, LMAN1, MAGEB3, MBTD1, LRIF1, MARCHF7, MEGF10, LPAR3, MASTL, MAFB

Column: supp_jem.20121387_JEM_20121387_sm.pdf-26-KCTD14
Caption: Supplemental Material
Genes (47): LNPK, PALD1, KANSL1, MARF1, KIF3A, USF3, KLRC3, KCTD3, KCTD5, KLHL4, DELE1, JCAD, KRT222, RELCH, KPNA1, KLHL24, KLHL32, CEP295, KDM5B, SHTN1, KIF14, KLHL42, KIF1B, FAM234B, KDM2A, KIAA1210, KCTD9, L3MBTL1, KIF20B, KLHL28, KLHL8, KIAA0825, KDSR, LAMP2, KIF4B, KLHL5, KLHDC1, L2HGDH, KDM5A, KRAS, KDM3A, POGLUT3, KRT6A, KPNA4, KRCC1, KSR1, KRT6C

Column: supp_jem.20121387_JEM_20121387_sm.pdf-26-KLHDC10
Caption: Supplemental Material
Genes (48): KLHL42, LMBR1, KRTAP1-5, LGSN, LARP4B, LACTB, KRT80, KLHL15, KRT82, LEMD3, LPAR1, LACC1, KPNA3, LARP1B, LMX1A, KLHL28, LDB2, LOX, LCOR, LAMC1, LCA5, LGR4, LPL, LIN54, LIMD2, LNX2, LARP4, KRIT1, LATS2, LONP2, AFG1L, KRR1, LETMD1, KRT32, LIPA, LAD1, LIN7A, KPNB1, KPNA1, LILRB4, KLHL7, KLHL8, LMOD3, LPCAT1, KLRC2, LIX1, KLHL18, KLRG1

Column: supp_jem.20121387_JEM_20121387_sm.pdf-27-MUC17
Caption: Supplemental Material
Genes (45): NRAS, MYO16, NALCN, NDST3, NCOA7, MYCBP, NADK2, NAA25, NLN, NAPG, NFIX, NCOR1, NLGN1, NAA16, NTM, MZT1, NEBL, NPVF, NRIP3, NDE1, NPHP1, NFE2, MYF5, MYT1L, NHS, NOL8, NBR1, NCEH1, NTRK2, NPL, NR2C1, NOLC1, NIPAL1, NEFL, NAALAD2, NAV2, NUCKS1, NT5C3A, MYH9, NCAPH, MXI1, MYOM3, NEDD4, NANP, NRSN2

Column: supp_jem.20121387_JEM_20121387_sm.pdf-27-MEIS1
Caption: Supplemental Material
Genes (48): METTL8, MYO10, MYLK3, MRGPRX3, MMAA, MYO1B, NBPF3, MTMR6, MPP7, MIER1, MYB, MS4A7, MYOZ2, METTL9, MEX3B, NAPEPLD, MRPL18, METAP2, NAMPT, MOB4, MRPS27, MYH15, MS4A3, MRPS10, NDP, MYBL1, MRPS14, MSX2, MPEG1, MSL3, PALS1, MEST, HEMK2, MITF, MGAT2, MIER3, N4BP1, MGP, MYO5B, NAV3, MMUT, MOCS2, MPHOSPH9, NARS1, MRC1, MYLK, MYPN, MYO1D
